Gene lists read by software from the paper's tables and supplementary files (Rummagene). Names were converted to human gene symbols, whatever the organism studied; row order is not kept.

Genes (1237): ERCC6L, UTP14A, ZNF461, SLC6A9, SLC6A8, DMBX1, TMC2, ZFC3H1, CEP250, NCAPD2, SF3B4, DLEU7, SMG5, MINK1, NPC1, EPHB2, FMNL2, DTL, DUSP12, ZFP64, MYRF, ZNF385A, PAFAH1B3, CTTN, PDCL, CHAF1B, ZMYND8, CENPI, WDSUB1, ENO2, FHL3, YAP1, MED20, ZNF526, COL7A1, SHC1, PRP4K, TRMT6, FAM193A, EIF2S3, BAMBI, RALA, ERCC3, PSRC1, CKAP4, AGBL5, NHSL3, EFNA4, E2F3, GTSE1, ANLN, ZNF841, KIAA1549, STK39, TUBB, PTPN12, MYBBP1A, ZNHIT6, MYO19, ELK4, DENND4B, PRKDC, NUP37, DNM1, PIAS3, CBX1, E2F5, GPSM2, PABPC3, XRN2, DSTYK, YWHAQ, KIF4A, NFXL1, MED17, SF3A2, MARCKSL1, HNRNPDL, FANCD2, UCN2, TMEM109, TSN, UCK2, CDT1, ADORA1, ABCC10, RAD54L, CERS5, TACC3, THOC2, PPAT, ZNF286A, UGGT1, TRIM17, TMEM44, GPATCH4, TNFRSF9, STRIP1, PI4KB, KIF11, CUEDC1, RNF145, BRD7, KIF15, TRIM11, NUCLEOLIN, PPM1G, CENPO, ZNF92, CYP26B1, DNAJB13, SPATA17, POLDIP3, SH2B2, ZHX2, MTA3, SUPT20H, EEF1E1, SRC, ZNF765, NUDT17, PLXNA1, GNPAT, TJAP1, QPCT, KIF18B, ARHGEF11, BLOC1S3, USP3, PPP1R2, MASTL, GPR107, TEAD2, CSNK2A1, DNAJC14, EIF3E, MATN3, CLSPN, MORC2, CENPH, STIL, TSPAN5, STK25, PIAS1, SART3, ZMIZ2, IFT172, HNRNPA0, SLC75A1, E2F4, GTF2IRD1, CCR3, KDELR1, UBA2, EWSR1, CEP290, CACNG4, DUSP22, XPO6, ZNF343, PPHLN1, MAML1, ATXN7L3, HJURP, CDC20, PIGS, CCDC34, ZBTB12, TTF2, DLX3, ATAT1, SSR1, SLC41A3, RAP1GAP2, ZNF581, RBM14, GORASP2, GEMIN5, BCOR, COG2, MCM6, CLK2, FBRS, KHSRP, EIF4ENIF1, KMT5A, ARHGAP1, SH3BP5L, GATAD2B, NCOA5, GPATCH2, RRP12, ZNF384, AAK1, CDYL, MAP3K8, RBM34, ABL2, MAPKAPK5, CCNB2, HGS, HCFC1, ADNP, TBX19, NUP107, ILF2, CSPP1, XPOT, WWC3, ATP9A, HEATR1, LGR5, CEP89, POLR1G, TES, TMEM65, LASP1, UBE2C, FAM217B, SGSH, IGF2BP2, RAPGEFL1, DYNC1I1, HOMER3, CDON, THADA, TTK, MYBL2, TRIM67, MOB3A, CSTF2, SETDB1, ASAP2, EIF2D, FANCF, ZNF687, ORC6, PARD6G, TRIM16, TCERG1, CNOT11, DCTN1, FBXO46, NUP43, ARL6IP6, HSF2BP, SPEF1, ACTL6A, CYTH2, ADRA2C, CBX2, DLL3, RBM15B, FAM3B, NAA25, PRKCD, LEF1, GYG1, SLC61A1, PRKAA2, SANBR, CDK5R1, ORC1, MYADML2, TCOF1, GPR119, SAFB2, YTHDF1, GCNT3, DAGLA, TULP3, FAM222B, UIMC1, KIN, BTN2A1, XPO5, PLXNA3, FOXJ1, CCNA2, FOXM1, DARS1, PAXIP1, LRP8, ARMC9, BZW2, SMARCC1, ZNF512, SLC39A10, PITX1, PDE7A, PRR5L, TET3, B3GALNT2, HNRNPU, SMYD2, PYGB, RTL10, HILPDA, INPP5J, TLCD5, SLC35B2, CACNB4, TOX3, ARHGEF39, SLC4A11, TAF8, RAD21, MID1IP1, SACS, RNF216, TRIM71, FOXRED2, SH3GL3, TAF1D, NUP62, GGPS1, ZNF280C, ATXN7L2, NFRKB, SERPINB1, CDK1, ANKS1A, ATF6B, MSH5, SLC2A1, NONO, VCF1, UBQLN4, ZBTB34, BMF, SCRN1, ATXN2L, RBM12B, CASC3, NPM3, BMS1, STX6, SERPINI1, XYLT2, STRN4, OSBP2, TTC27, SLC39A1, RNF2, GTF3C3, NEK11, UBAP2L, B4GALT3, ANKRD11, GGA3, FAM53C, NCDN, TRAIP, TMEM52B, ZNF71, RAN, U2SURP, MED15, RNF24, XRCC2, CALM3, RCC2, SASS6, SF3B3, ZNF282, PHACTR1, SPINDOC, NEK2, TRIB2, HDAC11, SNRPB, RPA1, MTBP, ZMYM3, ACIN1, HIF1AN, DNMT3A, CEP164, RNF44, CCT2, AACS, PTBP1, CSNK1E, DHX34, MTCH1, SUMO2, KAT2A, DENND5A, LARP4B, ARID2, CCDC40, DLX6, JARID2, NRF1, ATP7A, IPO7, NSMAF, MAD2L1, GMIP, RAD54B, ETV5, TUBA1B, CLSTN1, PLK4, AGO2, PPP2R2C, NPM1, PRMT1, TTLL1, CNOT3, VPS72, BMPR1A, RIOK1, GCN1, GDF1, DTNBP1, FOXK1, MSI2, COPS7B, HPS4, MIER2, HSDL1, CST1, NCAPG, SUCO, USP14, MMP10, SRPK1, MTMR2, MNT, HPDL, PRC1, KNTC1, SNX27, VPS26A, HMGA1, SMNDC1, PTK2, GOLGA7B, DNASE1, GOLGA3, POLA1, OLIG3, PHF21A, STK35, NCBP2, CCDC86, RAB42, TUFT1, ZNRF3, SHLD1, DENR, CTSV, DCP1A, VIRMA, DKC1, DIAPH3, UXS1, DDR1, SAPCD2, TKT, ACVR1, CEP295, IPO4, SMARCAL1, NUDCD1, EP400, CCDC93, RPIA, HTR1D, KIF2C, STXBP4, AGPS, SLC36A1, RUNDC1, GRK3, CALHM3, STARD3NL, CHD4, HNRNPA2B1, NUP93, MTHFD1L, DLX4, BTF3L4, SAP130, MMP1, PPP4R1, HS6ST2, DNAAF5, ENC1, SOCS5, ANP32E, CYP2W1, PHF20, PIGG, ARID4B, MAPRE1, ZNF692, HMGN4, KHDC4, HSF2, ABRAXAS1, POGZ, CPSF6, MKI67, CIMAP3, TMCC1, GPN1, APCDD1, EDC4, DTD1, CDCA4, ALDOA, CKAP2L, ARHGAP11A, CCAR1, USH1C, PYCR1, MCM8, ARL4A, TYRO3, MED12, PRR14L, RBM12, SMOX, NUF2, ISG20L2, KCTD7, MYEF2, CENPA, FAM117B, UBR5, ZNF821, HNRNPA3, GTPBP4, CCDC6, CENPL, RUMY2, HHIPL2, FERMT1, MYLIP, CDCA8, DBF4, CASKIN1, FAM131A, CKAP2, IPO9, ODAM, SENP1, KDM3A, RERE, CNOT6, SUPT7L, ANKLE2, KDM3B, ACLY, RALY, ZBTB41, ROBO1, ADAM9, USP36, TPX2, CIP2A, TGS1, CENPK, NOL11, LZTS2, NLE1, TRIM28, UTP4, CHD7, RPGRIP1L, E2F6, UNC119B, ARHGEF2, UBE2Z, SMG8, DLG5, HNRNPA1, DLGAP5, POP1, HMGXB3, PACC1, RCOR2, HEATR6, PRMT3, ZNF775, MTFR2, ZNF239, PARP1, PRR12, NIF3L1, FANCE, CCNF, CCT3, CEP41, RCOR3, TNRC18, STX1A, ENAH, CSNK1G1, MELK, BCL9L, TEX19, EME1, CRYBG2, HDAC2, TNFRSF19, ARF3, ZBED4, ATF1, BAZ2A, ATIC, KCTD2, PCLAF, VPS54, ADORA2B, RGL2, MGME1, PRAME, ZNF587, FAM168B, MRPS23, CORO1C, HSP90AB1, TCTN2, PYGO2, GAD1, RNF144A, HECTD2, FAAP24, UBFD1, DCAF7, MCM3, TPD52L2, YWHAZ, RGS9BP, ARHGAP26, HNRNPUL1, SOX12, TNFRSF21, KIF2A, BIK, PARPBP, ATAD5, ZSWIM5, KIF20A, ARHGAP39, SMPD4, PNCK, FAM220A, AP3B1, PARD3, PLAGL2, DRAM1, ZBTB45, INPPL1, SYNRG, ZBED8, MMS19, RIC8A, GMEB1, PRIM2, ECT2, TICRR, DHX37, TLK2, MCM10, SMAD3, KDM1B, EHMT2, RYK, IGDCC3, FIP1L1, RHBDF2, H2AZ1, ABCC1, GAL3ST1, SPATS2, MLLT6, MDK, SFPQ, RHNO1, USP54, WAC, POU2AF3, COG1, MNMIP1, MRGBP, PCGF2, MPP3, CEP95, KHDRBS1, GMPS, DBNDD2, ANKRD27, METAP1, HNRNPR, YEATS2, KIF5A, SMURF2, DCTN5, ENOPH1, DYNC2LI1, CCDC137, PROSER3, GON4L, STK3, CASP2, FANCI, TBC1D22B, TSEN2, CS, NSD1, SKA1, RFX6, CBL, USP46, AEBP2, IST1, FIGNL1, STIP1, NUP205, ZNF432, CKS1B, AXIN2, TROAP, FMN2, PIP4P2, PGC, LDB1, NKX3-2, ZNF766, DDX52, SMARCA4, HAUS3, SLC7A11, ANKFN1, MAP3K1, KPNB1, SLC52A2, GRPEL2, OTUD3, H2AX, DBN1, WDR62, RCN2, GCM1, SSB, CYREN, MTR, CANT1, XRCC6, POGK, INCENP, DIRAS2, PHF12, COIL, CEP55, MAFG, FAM53B, FNBP1L, BAK1, GPRIN1, STK17A, ANKRD52, CSE1L, THUMPD2, P3H4, TLCD3A, DLX2, OR12D2, ZNF8, EDC3, IGF2BP1, NSF, TOP2A, SMCR8, DRP2, MSL1, TMEM132A, ZNF124, KIF14, ATXN7L3B, POLD1, TTLL4, RRP15, MTMR3, JPT2, SLC7A1, MRE11, U2AF2, ZNF646, RAB3GAP1, QSER1, ASIC1, EFCAB7, CLIP2, FAM219B, JRKL, WASF2, ANAPC7, KDM5B, TSR1, NFAT5, B4GALNT3, CKAP5, WASHC5, SETD1A, SAMD1, NKPD1, EXO1, WDR75, MFSD2B, FUBP1, CDK2, SIX2, IFNGR2, CACNA1E, HOXC13, ROR1, ZNF142, AGAP1, DESI2, PHIP, UBE2T, SUPT16H, PROCA1, CWC27, FAM171A2, SMARCE1, SLC26A11, SLC16A3, SYNGR1, MMP12, NFYA, S100PBP, NT5DC2, SHCBP1, PUS7, SVBP, TDG, SMARCB1, NPEPPS, EZH2, DDX42, MAU2, METTL3, RIT1, POLG2, NAE1, G6PD, ILF3, PFKFB4, SLC7A6, ZNF516, PRMT2, BIRC5, EPS8L3, ZNF550, SLC7A6OS, SNRNP200, SOX9, PTPN23, PNMA1, SPC25, RBM19, TMEM237, CCDC138, SEC23B, DNAJC10, SFSWAP, USP39, UTP20, ACBD3, POLR2B, KIF20B, RAD51, WDR12, DDX23, ASNS, SRRT, VASP, CIZ1, CLIC1, RPS6KC1, CDK16, SUV39H2, TMEM185B, TBC1D3, SOX11, DLGAP4, CDK5R2, MZT1, CYRIB, ZNF84, CHKA, FHDC1, ZNF7, EIF3D, PRR11, CHEK1, DHX9, SPDL1, DVL2, TMEM51, SH2D5, CHORDC1, CA5B, TMEM69, SOX4, RUMY4, ASXL1, CSNK2A3, KDM1A, NSD2, NHLH2, WASHC2C, ABCC5, KDM2B, NCAPH, CAMSAP2, DBF4B, KIF18A, SUPT5H, TOMM20, BCL9, NUP160, HNRNPL, LPCAT1, ZNF74, SLC38A1, LBR, PKMYT1, NUAK2, MCM4, CACYBP, ETV4, PSME3, HDAC4, ENTREP3, SLC29A4, NOP56, MPV17, LMNB2, FAM163A, HS3ST5, JADE2, UBE2I, SKA3, ITGA2, VEZF1, ZNF283, CEP170, ZNF623, HAUS5, IQCE, ARID3A, ZNF213, USP22, DYNC1I2, RNF4, LIX1, NAA40, KDM5C, TMEM201, DPF2, ANKRD40, CHTF18, PROSER1, YY1AP1, RFWD3, MED24, BEND3, LRRC36, CDK4, GIP, AURKB, METTL6, TEDDM1, NUP188, MCRS1, TRIM45, BRIX1, TP53BP1, XPNPEP1, NDRG3, GTF3C2, KIF23, MED22, FBXL19, ZFP69B, PLEKHB2, BUB1, INTS8, PRPF40A, ZDHHC7, LARP1, NCOA6, RNF214, PSMC3IP, SINHCAF, EPRS1, ACACA, RUFY2, IBSP, ZSCAN30, ADNP2, DVL3, PIGC, NAP1L1, TRIP13, SRCAP, PPP1R9B, NRP1, CEMIP2, SIX4, PPRC1, GINS1, KIF5B, ZNF740, DNAH14, NCAPD3, DDX1, WDHD1, SSRP1, CCDC97, PPP1CC, SMARCD1, MDC1, KANSL1, NELFA, EFTUD2, CA9, CDCA5, ANKS3, WDR35, DNAAF4, CD2AP, ZNF703, NUP210, PTBP3, GGA2, SMC3, BORA, PBX2, MATR3, MMD, DNMT3B, KCTD10, CHTOP, NUP133, DLX1, BUB1B, PEA15, CDCA7, STAU2, LIN9, HNRNPA1L2, PPEF1, RNF220, MED28, TONSL, ARHGAP12, CDC45, LEMD2, MSH2, ASB1, RNPS1, CBFB, SLC6A14, PRRC2A, CAD, POLQ, CSNK1D, CENPE, JRK, MEX3A, TESMIN, VRK2, IKBKE, SNRPN, GIT1, IARS1, DEPDC1B, LOC728743, TAF6, LAMC1, DDN, SAE1, LUC7L3, ZNF207, RNMT, CEP131, NVL, CDK6, MTF2, POLR3C, CDC123, TFAP4, VPS35, PHF1, ATP1B3, VLDLR, CWC22, CCT5, NUP155, DROSHA, ZNF514, RPRM, RBMX, ZNF143, KANSL2, GDF11, TCF3, SLF2, ZNF273, TRIM59, DHX57, DDX46, ATXN2, WIF1, MARCKS, VGLL4, PKM, SGO2, BLTP3A, ZNF473, TAF1A, TIGD1, DCAF16, RBMS1, UBTF, ATP6V1C1, ZBTB40, TPR, XXYLT1, AP4M1, ZNF605, STK36, MTCL2, UBE2O, BRD9, PRRC2C, RHOBTB1, KBTBD2, HNRNPM, CCT6A, LRRC1, PTPRG, TNPO1, LHFPL2, TEAD3, LIMK1, PIMREG, SOCS7, PABPC4, PLK1, KSR1, FRAS1, KIFC1, INTS3, PRDM4, DSCC1, FXR1, GTPBP2, DYNC1H1, RAI1, MPZL1, TBX4, SRARP, ATP13A2, NRBP1, EDARADD, CBFA2T2, KMT5C, CBX3, DHX15, AP2B1, RAB35, GAGE12D, TMEM67, UBAP2, TPM3, SLC39A6, PGS1, CRAMP1, ZCCHC12, MCM2, NBEAL2, CBX6, PPFIA4, CENPF, ZNF234, INTS4, PFAS, HASPIN, USP21, SCMH1, NAT10, KPNA2, GPC2, NKAIN1, MED25, ASAP1, CCNB1, AFG2A, TSC1, SCRIB, NFE2L3, PKNOX1, TCF20, KIAA0753, ANAPC1, DKKL1, TOPBP1, VPS37C, BRCA1, NCSTN, R3HDM1, ZNF710, TRIM54, RACGAP1, PKN1, GPD2, ZBTB2, TRIM65, CDCA2, WDR37, PIP4K2B, DQX1, TARBP1, SMYD5, PLEKHA8, ASPNAT, SPP1, TRAF5
Column: aging-14-204010-s006.xlsx-FBP1_correlated_molecules-Supplementary_Table_5

Genes (325): SRC, CDK4, XPNPEP1, PFKFB4, SH2D5, MYBL2, HMGA1, CBX2, VPS37C, MARCKSL1, CTSV, CYRIB, FAAP24, NHSL3, SLC39A10, FUBP1, ABCC1, AURKB, PAFAH1B3, PPM1G, EME1, TEX19, SLC75A1, MRGBP, MAFG, MNMIP1, SLC38A1, NCDN, EFTUD2, TRIP13, FHDC1, SGSH, AAK1, TUBA1B, PIMREG, SH2B2, INTS8, PNCK, ENO2, PIP4P2, MAPRE1, SOX4, CNOT3, TRAF5, KCTD10, SLC7A1, PSMC3IP, RAB42, MTHFD1L, CENPA, RNPS1, ETV4, CCDC137, ASAP1, NFE2L3, NUP62, GDF1, CCNF, CCNB1, ENAH, LMNB2, MAD2L1, LPCAT1, SUPT5H, HOMER3, CDCA8, STARD3NL, CERS5, TLCD5, NAP1L1, PSRC1, MPV17, ORC6, GPRIN1, TBX19, CCT3, SHCBP1, CBX3, TMEM44, RRP12, IQCE, ARHGEF2, BIRC5, GAGE12D, UBE2I, DLGAP4, AACS, H2AX, SMYD5, TKT, NOP56, SLC39A1, JPT2, FBXL19, TRIM28, TMEM132A, GTPBP4, CDC45, ARMC9, TPM3, PPP1R9B, DHX34, IFNGR2, VCF1, RIT1, G6PD, MED15, MMP1, ARHGAP1, RAN, NUP43, CA9, POP1, SNRPB, SAPCD2, VASP, ILF2, UBE2T, NCBP2, SERPINB1, TPD52L2, RCC2, CEP89, E2F3, RNF145, PIGS, CYTH2, WDR62, PRMT1, DIRAS2, TYRO3, ASNS, USH1C, ARF3, CCT2, QPCT, CS, SF3B4, MMP10, GIT1, RAB35, EPRS1, SOX11, GCNT3, RAD51, MMD, LIMK1, AP4M1, CANT1, RAD54L, MFSD2B, MTFR2, RHNO1, DHX37, RNF24, KPNA2, SLC4A11, DKKL1, STIP1, CACYBP, XPO6, ATIC, FBRS, DBNDD2, CCT5, DRP2, BLOC1S3, RHBDF2, FHL3, CBFB, HMGXB3, GAD1, RALY, ARHGAP39, FANCI, TAF6, KDELR1, CTTN, MRPS23, RBM19, SPP1, SMARCD1, UBE2Z, CLIP2, CDK5R2, CDCA5, SFPQ, CLSTN1, IKBKE, ANKS3, TMEM201, PCLAF, ZNF385A, TTLL1, PPP2R2C, MTCL2, SLC6A8, YEATS2, CHAF1B, TRIM54, PLEKHB2, CCT6A, DDN, CDT1, SLC2A1, CEP131, ZNF213, SLC7A6, KIF4A, NDRG3, CLIC1, MOB3A, NPM1, SAE1, PLXNA3, CYREN, BAK1, YWHAZ, DAGLA, TACC3, UCK2, KHDRBS1, DNASE1, SPATS2, TRIM16, KIF2C, DRAM1, STK39, GYG1, TCOF1, UBE2C, ASPNAT, BZW2, TEAD2, TRAIP, PPFIA4, MED22, SPINDOC, STX6, TONSL, LRP8, E2F4, ATP1B3, NCAPG, PITX1, U2AF2, CCR3, CORO1C, CIP2A, P3H4, MARCKS, STK17A, CKAP4, PRMT2, MTMR2, MMP12, FMNL2, ETV5, STRN4, PKM, VLDLR, MCRS1, RUMY2, GPD2, CDK16, PLXNA1, DNAJB13, EPS8L3, H2AZ1, PYGB, DTNBP1, MPP3, MPZL1, BRIX1, SLC7A11, RALA, ATP13A2, IST1, CIZ1, PLK1, EDC4, DLL3, SHC1, EEF1E1, TLCD3A, LHFPL2, SVBP, CENPH, CDC20, TNFRSF21, KMT5A, SLC16A3, STX1A, CEP55, MCM10, PKMYT1, SLC41A3, RCOR2, SMOX, NKAIN1, WASF2, DCTN5, UTP4, ATXN2L, NUP93, SLC61A1, LARP4B, HILPDA, DYNC1H1, TRIM11, DBN1, ORC1, ZDHHC7, PACC1, PRKCD, GPC2, TMEM51, DNM1, SLC52A2, SMARCA4, PNMA1, GMIP, CIMAP3, CKS1B, CENPO
Column: aging-14-204010-s006.xlsx-Venn_Diagram-Supplementary_Table_5_Genes_correlated_to_ALDOA_and_FBP1_expression_of_LIHC_in_the_TCGA_Firehose_Legacy_dataset

Genes (313): PYGB, DBN1, AACS, CIMAP3, NKAIN1, KHDRBS1, TRIM16, E2F4, GCNT3, RAD54L, TRAIP, TEAD2, MCRS1, H2AZ1, KIF4A, SLC4A11, MRPS23, SERPINB1, CCT3, TNFRSF21, UBE2Z, FBRS, NOP56, CYRIB, CEP89, CENPO, CANT1, CCNB1, NDRG3, CDC45, VPS37C, GPD2, TMEM132A, DBNDD2, DRAM1, DDN, MFSD2B, CORO1C, TEX19, BIRC5, EME1, BAK1, UTP4, KPNA2, FHL3, XPNPEP1, CCNF, PPFIA4, HOMER3, RNF145, SLC39A10, BZW2, TLCD5, CLIP2, SHCBP1, TAF6, SMOX, H2AX, RBM19, PLEKHB2, ATP13A2, RALY, AAK1, KDELR1, BLOC1S3, INTS8, STRN4, CKAP4, FHDC1, PFKFB4, MAFG, TCOF1, ENO2, SMYD5, CA9, EPS8L3, YEATS2, FBXL19, RNF24, ATP1B3, MPZL1, WDR62, SAPCD2, UBE2I, CDCA5, ZDHHC7, RAB42, SOX4, EDC4, MPP3, GIT1, IQCE, CERS5, SOX11, MMP10, MRGBP, PRMT1, KIF2C, TPD52L2, PKMYT1, RAB35, YWHAZ, SF3B4, PRKCD, CLSTN1, CBX3, MOB3A, SLC7A1, KCTD10, SGSH, PPP1R9B, TKT, NPM1, LIMK1, NCDN, ETV5, SLC2A1, ARF3, NUP43, NHSL3, SLC61A1, PAFAH1B3, CLIC1, U2AF2, LMNB2, MNMIP1, VCF1, UCK2, CACYBP, SHC1, CDCA8, USH1C, PIMREG, ZNF385A, CYTH2, MPV17, ZNF213, TACC3, PPM1G, RNPS1, QPCT, GDF1, SLC6A8, P3H4, SLC75A1, PPP2R2C, ARHGAP1, DNAJB13, CCR3, TONSL, MED15, MTFR2, TUBA1B, TLCD3A, TRIM11, TRIM28, PSMC3IP, ASNS, PLXNA1, G6PD, CDK16, MAD2L1, SPP1, CIZ1, NCBP2, SMARCD1, CDT1, SMARCA4, CS, RAN, VASP, ASPNAT, TMEM51, MTHFD1L, ATIC, PACC1, BRIX1, IFNGR2, CDC20, CTSV, NAP1L1, E2F3, NUP93, CIP2A, CDK5R2, TRAF5, SLC41A3, POP1, MMP1, RIT1, PRMT2, IST1, ORC1, DHX37, EEF1E1, STK39, HMGA1, ENAH, KMT5A, MAPRE1, MED22, DLL3, DHX34, DRP2, CDK4, SH2B2, RRP12, RHNO1, HILPDA, PNCK, RUMY2, ARHGEF2, MCM10, MTCL2, GYG1, MYBL2, ARMC9, STARD3NL, RCOR2, RAD51, TMEM44, GPRIN1, DKKL1, ARHGAP39, LHFPL2, PIP4P2, IKBKE, HMGXB3, MTMR2, PKM, RHBDF2, ATXN2L, GMIP, PLK1, JPT2, SFPQ, SLC39A1, NUP62, ANKS3, SVBP, FANCI, PLXNA3, MMP12, SLC52A2, VLDLR, XPO6, PIGS, SNRPB, LPCAT1, CEP55, CEP131, AP4M1, AURKB, TMEM201, FAAP24, ASAP1, SLC7A6, TYRO3, GTPBP4, PCLAF, CCDC137, NFE2L3, UBE2C, ORC6, CBFB, CCT6A, TRIP13, DTNBP1, NCAPG, SAE1, PITX1, GPC2, FMNL2, CENPH, LRP8, STIP1, CBX2, DNM1, GAGE12D, ABCC1, DNASE1, SPINDOC, ILF2, UBE2T, SUPT5H, MMD, CCT5, MARCKSL1, DAGLA, STX1A, STK17A, TTLL1, WASF2, ETV4, CENPA, LARP4B, CCT2, CHAF1B, PSRC1, DYNC1H1, TPM3, SRC, SPATS2, CNOT3, STX6, TRIM54, CYREN, PNMA1, RCC2, EFTUD2, RALA, MARCKS, SLC7A11
Column: aging-14-204010-s007.xlsx-Venn_Diagram-Supplementary_Table_6_Genes_overlapped_to_ALDOA_and_FBP1_expression_of_LIHC_in_the_TCGA_PanCancer_Atlas_dataset_and_Firehose_Legacy_dataset
Caption: ALDOA or FBP1 exceeded ±0.3 Spearman's correlation were analyzed by Venn diagram (Supplementary Figures **6**)

Genes (687): PLP2, RPL26L1, GALK1, HSPD1, SRM, SKA3, GLA, PPP1CA, KARS1, PPM1G, MRPL51, PGAM1, EME1, MLF2, FBXL19, TFG, IDH3G, VDAC1, STX1A, UQCC3, TEDC1, ATP5F1B, CCNQ, NSMCE1, HSF1, GPI, SAC3D1, SLAMF9, ORC1, AVEN, F12, EXO1, TIMM8A, CCT4, CTU2, DUSP23, CYC1, CMSS1, NDUFS8, OIP5, NME2, SLC25A10, TMEM53, KIF22, PSMA7, DDOST, TBL3, KNOP1, DDX41, TRAF7, CDIPT, CDCA5, UBL4A, OSGIN1, EFNA3, AP1S1, NDRG1, ANAPC11, SLC25A39, RUVBL1, GFER, CYREN, CHCHD2, RNF126, LMAN2, ARPC1A, MLST8, PRR7, MC1R, STUB1, CDC45, MRPL24, COA4, PPIH, MIX23, MRPL11, NEDD8, ARPC3, YWHAG, SEC61A1, UBE2C, COX6B1, PSME2, NDUFA9, B4GALNT1, PSMB4, LSM4, COX8A, SLC16A3, MRPS22, POP7, PDAP1, DRAP1, WDR74, DECR2, ARF5, COX7B, TIGD5, RPP25, THOP1, GARIN2, DCTPP1, RITA1, PDF, BUD23, CHMP1A, ABCF2, WDR53, GNB2, MRPL21, SEM1, PLIN3, USP5, CHCHD3, SPNS1, MRPL12, MRPL18, NUDC, STC2, ATP5MF, TMEM223, PPME1, AUNIP, TUBA1B, SEMA4B, RPF2, H2AX, TMED9, NOC2L, DDX39A, PSMC3, SFN, ATXN2L, NDUFB4, MORF4L2, UBE2T, MRPS30, EIF6, SNRNP25, CCT3, NDUFA11, ZFAND2A, UQCRC1, TIMM10, MRPL37, LRRC42, EMG1, MXD3, S100A10, EBNA1BP2, SIGMAR1, PYGL, AHSA1, CINP, SWI5, NME1, HSD17B10, PRC1, MIF, MND1, ZNRD2, HSPE1, GRPEL1, PRELID1, MYBL2, MSRB1, TRIAP1, SDSL, ABCF3, NCBP2AS2, UBE2I, RAD23A, PDZD11, ZFPL1, PKMYT1, SLX9, ZNF768, KCTD13, SRSF9, GLRX2, SLC50A1, HEBP2, ELOB, TACO1, PSMG3, BIRC5, FEN1, TIMM17B, EIF3I, APRT, TRAIP, BCAN, ERO1A, NOC4L, ECE2, ADRM1, TEDC2, PTGES3, DIABLO, ETFB, HNRNPC, NCAPG, GADD45GIP1, CDCA3, MZT2B, RPN1, TROAP, STOML2, NUDT22, METTL26, TAF10, PPP1R3G, HSPB1, STC1, NAA10, SH3GL1, ECI1, S100A11, RCC1L, CCT5, PSMD3, TMEM186, EGLN3, SNRPG, BCKDK, NMRAL1, TUBB3, EEF2KMT, FAM162A, PGP, TMEM208, MRPS11, COPZ1, RNF40, SHCBP1, TXN, RPUSD1, CDC6, AP2M1, PGAM4, ATP5MC3, RANBP1, MCRIP2, RUMY4, NDUFC2, PSMB7, ENO1, ARPC1B, ARF1, CDK16, RFC4, RNF187, RNF7, UMPS, AK4, CYCS, CCDC137, HNRNPAB, LIPK, VKORC1, SUV39H1, ZWINT, AURKAIP1, PHB1, PSMD9, TPI1, NUTF2, BRMS1, PSMD7, FARSA, DCTN2, RAB5IF, TUBA1C, CDC25C, CFL1, PSMA6, TOMM40, SPP1, SNRPA1, MTFR2, ADSS1, ATIC, MRPL36, ATP6V0C, RRP9, KIAA2013, CDC34, UBE2M, RPS2, P4HB, TSKU, METTL5, SQSTM1, SRA1, ZNF668, PCGF1, ORC6, RUVBL2, FKBP4, MRPL13, ARL6IP1, MAD2L2, DDX56, NUDT1, NIT2, RPA3, KCTD5, DDX49, NOB1, TTC4, BANF1, NUBP2, PSMA5, NDUFB10, EXOSC4, PIMREG, TBL2, SNRPA, EBP, SEC61B, STYXL1, DGUOK, ATOX1, GUK1, CDKN3, ALYREF, MRPL22, GINS3, EMD, PARK7, FTH1, RFC2, S100A9, DTYMK, TXNRD1, MRPL28, CCDC86, MAZ, COX6A1, CSTB, AURKB, COPS6, TBC1D10B, ANGPTL4, APEX2, LRP8, HILPDA, THOC6, PSMB2, COPE, PDCD6, NDUFC1, B4GALT2, MRPS15, CDT1, MRPL2, POC1A, UBC, PSMC2, ATP5MC2, RHOV, MICOS13, HJURP, PPIA, UBE2F, CMC2, TSFM, HSD3B7, ORMDL2, CENPA, ESPL1, MCM2, COX17, PLOD2, PPP4C, POLE4, MRPS24, EIF5A, MCRS1, YDJC, CNPY2, SYNGR4, FADD, RDM1, BCL7B, SPHK1, PMM2, PLEK2, ZDHHC12, MRPS34, HTATIP2, HMMR, TNIP2, CIAO2B, SLC52A2, ZP3, UTP11, PCLAF, PSMB1, FTSJ1, DDIT4, PREB, CENPW, HGS, MRPL52, SLC61A1, RHOC, COA8, FASTKD4, ZNF593, PFKP, NDUFAB1, PSMC1, PPP1R14B, CEP20, TRPT1, ZNF622, PSMB5, PRICKLE3, MRPL47, RNF181, SRXN1, SNRPC, CENPH, MAD2L1, ATP5MJ, PTPRN, NUP37, DNAJA3, AAMP, HMBS, BRI3BP, PUSL1, MRTO4, NDUFA8, PSMD4, NHP2, COPG1, ATAD3A, B3GAT3, ELOC, MYL6, ACTG1, B4GALT7, SHMT2, PFDN6, MRPS17, CENPN, MYDGF, PTTG1, TMEM219, PSMB6, PRDX2, METTL1, SPDL1, GOT2, NABP2, PYM1, AKR1B15, BNIP1, PAICS, SNF8, TUBA4A, GMPPA, ATP5PD, BZW1, PA2G4, TRAP1, THOC3, PSMD12, SLC2A1, KIF20A, HHIPL2, COX5B, CDK5, CISD2, HCFC1R1, TMSB10, LDHA, CCDC124, MRPL55, COASY, DAD1, PFDN2, AP2S1, E2F4, PSMB3, BSG, NDUFB7, SPC25, SEC13, CTSV, MDH2, CKS2, POLR2J, CDC20, EIF3B, LYAR, LCMT1, POLA2, GSTZ1, NPM1, ZNHIT1, SIRT6, B3GNT4, ASF1B, RNPS1, POLR3K, CSNK2B, BUD31, NTMT1, ATG101, TRAPPC5, NUDCD2, BRIX1, FARSB, CCNA2, PKM, UQCRQ, RUMY2, POLD2, TRMT112, NSDHL, EIPR1, INO80E, ARL6IP4, PFKFB4, SF3B5, RARS1, BCL7C, CDCA8, EMC9, RAD51, KIF2C, CIB1, NSUN5, JMJD4, FGF11, IMP4, PRDX1, NOL3, COX4I1, CD2BP2, TSR3, SCNM1, CARHSP1, PSMD2, TNFRSF12A, ALDOC, SNRPF, G6PD, H2AJ, CDCA4, LAGE3, POLD4, LOXL2, SGTA, SLIRP, MRPL3, TMPRSS11E, PQBP1, MPG, MTX1, ATP5ME, PAGR1, CKS1B, EIF4A3, NEIL3, DARS1, CCT7, EIF2B1, DNTTIP1, SDHB, RRP1, MRPL17, STAMBP, PSMA2, NME4, MRPS12, CCNB2, ISOC2, GINS2, HAX1, ZNF598, CARD19, RCCD1, CBX4, LONP1, NOP16, FAHD1, LYPD3, KCMF1, CBX8, STX4, SFXN1, PPP1R35, VDAC2, MYL6B, SSBP1, NDUFB3, BLOC1S4, BOLA2, PUS1, EMC8, PGK1, ROMO1, EIF4EBP1, SPAG4, ATP6V1F, TUBG1, SRPRB, RAN, PGAM5, HPRT1, RNASEH2A, TMUB1, GALE, NDUFS6, COQ9, SEC61G, TIMMDC1, BOLA3, UBE2S, SMIM12, CDK1, SMUG1, KISS1R, TALDO1, PPIAL4G, RAD54L, MZT2A, AUP1, PPIAL4C, CENPX, YIPF2, FUCA2, GAPDH, P4HA1, AIMP2, ADM, ALG3, GSS, MRPL58, MRPL9, EIF5AL1, POLR2H, DYNLL1, KIF4A, PSMC4, PGD, TUFM, PANX2, GEMIN6, PSMC5, CENPM, CHCHD10, PSMD14, MTFP1, MRGBP, AGTRAP, ERI3, RRM2, TIMM44, EIF4H, TARBP2, PTRH2, PNP, YIF1A, IGFBP3, VPS33A, MRPS7, MRPL53, NDUFA12, YKT6, H2AZ1, GPS1, SLC3A2, PLK1, CCNB1, FLAD1, TACC3, POMP, PYCR3, TK1, POLDIP2, PAM16, ZC3HC1
Column: aging-14-204010-s003.xlsx-ALDOA_correlated_molecules-Supplementary_Table_2_Genes_correlated_to_ALDOA_and_FBP1_expression_of_LUAD_in_the_TCGA_Firehose_Legacy_dataset
Caption: were analyzed by Venn diagram (Supplementary Figures 6A, 6B, 7A, 7B) (Supplementary Tables 1, **2**)

Genes (717): UCK2, MKI67, LEMD3, EIF2S1, COPS8, NUCLEOLIN, TYMS, SKA3, CEBPG, DDX21, ZNF384, SRGAP1, MCM4, MEST, HASPIN, GTF3C3, GMEB1, FEM1B, HMGXB4, TPX2, ZNF8, KLHL42, NOLC1, FANCI, RTTN, KDM1A, CCNE1, TMTC3, PRKDC, SSRP1, PSMC3IP, PARPBP, TMPO, FAM222A, CAD, XRCC5, PSMD1, E2F2, GAL, ZC3H15, UBE2C, CDT1, HOXD11, DENR, CCDC138, NUP205, CKAP5, HJURP, CLGN, WDR12, SLC6A17, DHX9, ZNF639, GTSE1, CDCA4, UHRF1, INA, UTP20, IMMT, HNRNPR, KIF4A, NRDC, MFN1, ANKRD52, SLC38A1, MPHOSPH10, UBE2T, ZFP64, CDC20, RAE1, CCNB1, SNRPA1, KNSTRN, HSF2BP, FIGN, CCT6A, EHBP1, KIF4B, RUMY1, PDK1, TSN, STRAP, MAGEA1, CENPN, PSMC4, MLLT11, PAK1IP1, CDCA3, INTS13, NCAPG, CHAF1B, SLC33A1, LZIC, DEK, FAAP24, CEP55, SKIL, TARS1, FBXO5, TESMIN, SLC39A14, RFC4, KPNA2, KPNA4, USP10, NOP58, CRY1, TRAIP, HLTF, EDC3, MIX23, ADAM17, KNL1, RNGTT, CDC45, PDIA4, GTF3C2, XRN2, MRPL47, SLC5A6, SCML2, PPP2R1B, ITGB1, EGLN3, MAD2L1, GTPBP4, GABPB1, DRP2, PKN2, CDK1, ENTPD7, HOXD10, FXR1, RIPPLY2, GCN1, RAD54L, CUL2, WDR75, PNPT1, MGME1, SENP1, SMARCD1, TROAP, TMEM117, CKAP4, DNAJC10, BRI3BP, CCDC34, CPSF2, CCT4, DSN1, WDR62, SRPK1, RFC5, HELLS, TFAM, SBNO1, MFSD2B, SSB, TPRKB, AGPAT5, DDOST, CSNK2A3, CSNK2A1, NCAPH, SLC2A1, SART3, PUS7L, DHX36, UBE2E3, AGO2, SPANXB1, BIRC5, MAGEC1, BUB1, B3GALNT2, LSG1, GNG4, XPOT, YY1, BRIP1, ADA, TWF1, TNPO1, SACK1D, TRA2B, RIOK1, TAF2, CMSS1, CDCA5, DDX1, ADNP, CSE1L, GMPS, AGFG1, MRPL30, CALU, TCP1, SP9, UBE2S, RUMY2, RPE, MARK1, NDUFS1, ORC6, RAB10, PAWR, RPL7L1, GINS3, USP1, LMNB2, COA7, H2BC17, IPO5, PREB, STC2, KPNB1, SMOX, TTI1, ZNF286A, GINS2, ZNF697, HSP90AA1, MCM10, UCN2, PSMD2, G2E3, SPC25, PIF1, CCNA2, TIPIN, PWP1, TUBB, RAD51, CEP97, WDHD1, EIF4A3, AAGAB, TICRR, HOXD13, PLEKHH1, ESF1, UBA2, SINHCAF, PPP1CC, CDCA8, NFXL1, OTX1, RACGAP1, URB2, HSP90B1, NDC80, HSPD1, TIMCC, NUF2, ARHGAP11A, AUNIP, USP37, LMAN1, CDKN3, B4GALT4, HAT1, PCLAF, BORA, LMNB1, PCSK1, NEMP1, CTSV, NAA50, NUP153, DHX37, CEBPZ, FANCA, CSRP2, MAPK6, GEN1, IGF2BP1, BRCA2, RECQL, PDE10A, RRM1, KIF18A, KIF18B, ERCC6L, MIB1, FEN1, CEP128, TACC3, PRPF40A, BYSL, ZC3H8, SLC38A2, LEO1, CENPU, KIF23, DTL, DDX52, ESPL1, NOP56, XPO1, GPN1, CDC25A, TTPAL, CDK8, AKIRIN1, SSX2IP, ABCF1, EMC1, FAM131C, DIP2B, STEAP1B, DKC1, PHGDH, BUB1B, DNMT3B, POP1, OIP5, RSRC1, MCM7, CENPL, CCNB2, FANCG, TFCP2, ARTN, SASS6, RPRD1B, CBX2, CKAP2, LCLAT1, ADIPOR2, EXTL2, CDC5L, PRMT5, DNA2, ARHGEF39, TOPBP1, ZWINT, PSME4, GCLC, KIF20A, NMD3, MPHOSPH9, TSR1, ZNF770, SNRNP200, CTPS1, UGGT1, E2F7, FOXD1, TBCCD1, ANAPC7, NUP155, PLK1, CCDC150, MELK, ZFR, LAMC1, U2SURP, PDCD11, SUPT16H, ECT2, NOL10, ZNF507, ATAD2, NRAS, SMNDC1, RCN2, PSME3, RFC3, POLR3F, CKAP2L, ATF1, MTIF2, MTBP, WBP11, CWC22, GINS4, PDIA6, BLM, HDAC2, SPC24, SAE1, CDK12, RANBP1, HMGA1, YWHAQ, RNASEH1, CENPH, PPT2, TDP1, ZW10, PPP3R1, LIN28B, DDIAS, CENPF, SERBP1, SLC30A6, PSMD11, KIF3B, STK35, BAG2, MCM6, TRIM28, ATP13A3, GABRQ, KIAA1549, NAB1, PHF6, KIF2C, CENPA, POLQ, GBX2, U2AF2, CDC27, UNG, HSPA13, CENPW, RAB3B, STAG1, PEDS1, UBXN4, PGM3, CDCA2, NAA15, PPM1G, RIF1, MZT1, ANLN, STC1, SPAG5, PFN2, SMC2, MCM2, TAF11, MED20, MPHOSPH6, DNM1L, SMIM13, ZNF473, ORC2, CDK2, CENPI, EZH2, DNMT3A, ZNF260, H3C2, CPA4, AURKB, FARSB, SLC7A11, PAPOLA, SLC7A1, PTPN11, GINS1, ATAD5, CIP2A, NOCT, MCM3, ARL5B, UBXN2A, ATP2A2, NCAPG2, LRP12, PTGES3, TAF1A, CEP89, CIB2, NCAPD2, DHX33, MAGEA11, LARP6, CHEK2, POLE2, PLOD2, ZWILCH, KNTC1, B4GALT6, NDC1, PBK, ATXN7L3B, CCDC77, MYO19, MMS22L, CDC6, DEPDC1B, ADAMTS20, SUV39H2, PRR11, E2F3, SPANXA2, TMEFF1, FAM111B, YES1, PLK4, TLK1, MAPK8, CPSF3, OLA1, SKA1, VTA1, MIS18A, EEF1E1, CEP76, EIF2S2, HEATR1, ASB1, FANCM, CLSPN, SSR1, NAA25, ZRANB3, ASPM, DNAJC14, CAND1, LIN9, EXO1, NEDD1, TSLIG3B, CHEK1, BCL2L10, SMC6, SAMD4B, KIF3C, KCMF1, SUDS3, DSCC1, MSH2, DNAJC9, CENPK, FANCB, DDX47, LRPPRC, FUBP1, INCENP, ATP2B1, DLGAP5, VRK1, MCM8, NCAPD3, SPDL1, SERPINB5, CKS1B, INHBE, SFPQ, MYBL2, INHA, RUVBL1, KIF14, GAST, FGF12, NUSAP1, NUDCD1, KHDRBS1, DBF4, XRCC2, KRR1, ALG10, MRPL35, CNOT9, DCUN1D1, CENPO, KIFC1, MMADHC, SGO1, TET1, SGO2, CHORDC1, PRTFDC1, SPECC1, STIL, CDH24, DNAJB11, ERLIN1, MTMR2, SEPHS1, JARID2, DTYMK, PDHX, TFG, AURKA, SELENOV, SELENOI, SKP2, DIAPH3, STXBP5, TWNK, DEPDC1, TRMT61B, CCT2, PCNA, TRMT6, DHX57, LRRC42, PSRC1, FANCD2, AFG2A, MSH6, DBF4B, IL11, SUZ12, WDCP, DSP, RPAP3, WDR43, NUP107, AGO3, TMEM185B, RRM2, PRIM1, ARHGAP11B, SMO, PRC1, GTF2H3, DDX18, PTPRN, MAP4K4, SAPCD2, DNAJB4, ESCO2, BRCA1, KPNA1, CABYR, EIF3J, SNRPB, RPN2, CDC25C, STMN1, DONSON, NEIL3, MTFR2, RAN, TDG, TOP2A, HMMR, TBC1D31, NUP37, PPIL1, GSK3B, DCLRE1A, IPO8, TIMELESS, LYPD3, SLC7A5, ZFP69B, SLC35E3, PIMREG, ZNF146, LSM14A, GGH, RBM12, RAD51AP1, PFDN4, RFWD3, KIF20B, GFM1, DCAF17, SPATS2, MASTL, ORC1, FOXM1, GMNN, BUB3, TMEM237, MSI2, PSMD12, POLR1A, KIF11, SNRPD1, E2F6, CENPE, ARL6IP6, KIF15, UBE2G1, CTDSPL2, RNF24, HBS1L, MAPRE1, RBL1, ACTL6A, ANAPC1, XPO5, IGF2BP3, NEK2, RAD54B, OPA1, WDR76, BARD1, PPAT, SENP2, MRPL42, TTL, PNO1, KCTD3, FBXO45, SHCBP1, GANAB, TRIP13, R3HDM1, SAAL1, C1QL4, TTK, MTHFD2, SH2D5, E2F8, ZNF367, PGAM5, POFUT1, TRIP12, SMC3, CDC7, PRKAA2, SLC39A6, RUMY4, BMAL2, RBM28, PSMD14, CRNKL1
Column: aging-14-204010-s003.xlsx-FBP1_correlated_molecules-Supplementary_Table_2
Caption: were analyzed by Venn diagram (Supplementary Figures 6A, 6B, 7A, 7B) (Supplementary Tables 1, **2**)

Genes (96): PSMD14, RAN, CENPH, CDCA3, CMSS1, KCMF1, UBE2C, HJURP, RANBP1, PLOD2, KIF4A, ZWINT, CKS1B, CDC6, SHCBP1, TROAP, TFG, STC2, STC1, CDK1, PSMC4, LRRC42, MCM2, CENPW, PIMREG, MTFR2, PLK1, SKA3, PCLAF, RUMY4, PREB, CCNB2, NCAPG, UBE2S, PRC1, SNRPA1, SPC25, MYBL2, SLC2A1, CDC20, CDC25C, NEIL3, PSMD2, ORC1, ORC6, PGAM5, PTGES3, BRI3BP, FEN1, MRPL47, CDCA5, DTYMK, CDC45, CCNA2, RFC4, GINS2, CCNB1, SPDL1, CCT4, CDCA4, MAD2L1, RRM2, AURKB, MIX23, PPM1G, CDT1, RAD51, ESPL1, TRAIP, RAD54L, AUNIP, KIF20A, NUP37, PTPRN, RUVBL1, KIF2C, CDKN3, EXO1, UBE2T, RUMY2, OIP5, HSPD1, PSMD12, GINS3, TACC3, CDCA8, LYPD3, CTSV, CENPN, EGLN3, DDOST, BIRC5, HMMR, FARSB, EIF4A3, CENPA
Column: aging-14-204010-s003.xlsx-Venn_Diagram-Supplementary_Table_2
Caption: were analyzed by Venn diagram (Supplementary Figures 6A, 6B, 7A, 7B) (Supplementary Tables 1, **2**)

Genes (95): SKA3, FEN1, TACC3, CDT1, KIF2C, ZWINT, AURKB, CDKN3, GINS2, CDCA8, CKS1B, SHCBP1, GINS3, KIF20A, FARSB, PTGES3, ORC6, CENPN, ESPL1, PREB, PCLAF, PGAM5, DTYMK, PSMC4, CCNA2, UBE2T, MTFR2, BIRC5, UBE2S, EXO1, RFC4, MYBL2, HSPD1, CDC45, NCAPG, MRPL47, LRRC42, MAD2L1, CTSV, CDC25C, CCNB1, CENPH, LYPD3, RAD54L, SNRPA1, CDCA4, CDC6, BRI3BP, DDOST, CDC20, TROAP, CENPA, RAD51, CCNB2, PLOD2, CCT4, EGLN3, RAN, TFG, RRM2, NEIL3, HMMR, STC1, KIF4A, MIX23, RANBP1, AUNIP, PSMD2, HJURP, PPM1G, STC2, PLK1, PSMD14, UBE2C, CMSS1, SPDL1, KCMF1, SPC25, SLC2A1, PIMREG, PTPRN, NUP37, RUMY4, CDK1, RUMY2, RUVBL1, CDCA3, PRC1, ORC1, CENPW, OIP5, EIF4A3, PSMD12, MCM2, CDCA5
Column: aging-14-204010-s004.xlsx-Venn_Diagram-Supplementary_Table_3_Genes_overlapped_to_ALDOA_and_FBP1_expression_of_LUAD_in_the_TCGA_PanCancer_Atlas_dataset_and_Firehose_Legacy_dataset
Caption: identified in LUAD, and 96 molecules were identified in LIHC (Supplementary Figures 6C, 7C) (**Supplementary Tables 3**)

Paper: PMC9037270 (part 2 of 3)
